Paper: PMC11814224
Source: Rummagene, which extracts columns of genes from supplementary tables. Genes are given as human symbols even where the study used another organism, and not in the table's order.

Column: 42003_2025_7667_MOESM2_ESM.xlsx-source_data_Fig_6-Figure_6B
Genes (6): EED, EZH2, FOXA2, METTL3, MUC1, SUZ12

Column: 42003_2025_7667_MOESM2_ESM.xlsx-source_data_Fig_8-Figure_8
Genes (6): EED, EZH2, FOXA2, HOXA10, LIF, SUZ12
